Gene lists read by software from the paper's tables and supplementary files (Rummagene). Names were converted to human gene symbols, whatever the organism studied; row order is not kept.

Genes (110): ACTA2 ACTG1 ACTG2 ACTN2 ACTN3 ANPEP APOA1 ARF4 ARG1 ATP1A1 ATP1A3 AZGP1 BCL2L12 BZW1 CAMK2A CAMK2B CASP14 CNIH4 CPT2 DNAJC10 DSC1 DSG1 DSP EIF5A2 EIF5AL1 FTL GMFB GNA12 GNA13 GNAI1 GNAI3 GNAL GNAO1 GNAS GNAT1 GNAT2 GNAT3 GSTP1 H2BC12L H3-4 H3-5 H3C14 HBA1 HBB HLA-A HLA-C HNRNPCL1 HNRNPCL2 HNRNPCL3 HNRNPCL4 HNRNPDL HP HSPA1L ITGAM KPLCE KPRP KRT16 KRT17 KRT18 KRT6A KRT73 KRT78 KRT81 KRT85 KRT86 LGALS7B LPCAT2 MCM4 MX1 MYO1E NOC2L OSTC PABPC3 PCYOX1L PIP POF1B PPP2R2B PRPS2 PRSS1 PRSS2 PTPRC PYGB RAB11B RAB1A RAB2A RDX RHOQ RPLP0 RPN2 RPS27A RPS27L RPS28 SBSN SCGB1D2 SIRPB2 SLC44A1 SRP54 SSR4 TF TGM3 TMED2 TMEM109 TOR1AIP1 TPP1 TYROBP UBB UBC UGGT1 ZNG1E ZNG1F
Column: Table_1.xlsx-unique_hits_SIRPB2_vs_EV-Mapped_Gene_Symbol
Caption: Click here for additional data file

Genes (58): ANPEP APOA1 ARG1 AZGP1 BCL2L12 BZW1 CAMK2A CAMK2B CASP14 CNIH4 CPT2 DNAJC10 DSC1 DSG1 FTL GMFB HBA1 HBB HLA-A HLA-C HP ITGAM KPLCE KPRP KRT81 KRT85 KRT86 LGALS7B LPCAT2 MX1 MYO1E NOC2L OSTC PCYOX1L PIP POF1B PRSS1 PRSS2 PTPRC PYGB RAB11B RAB2A RHOQ SBSN SCGB1D2 SIRPB2 SLC44A1 SRP54 TF TGM3 TMED2 TMEM109 TOR1AIP1 TPP1 TYROBP UGGT1 ZNG1E ZNG1F
Column: Table_1.xlsx-20_CRAPome-Mapped_Gene_Symbol
Caption: Click here for additional data file

Genes (14): ANPEP CNIH4 DSC1 DSG1 HLA-A HLA-C ITGAM LPCAT2 OSTC PTPRC RHOQ SIRPB2 SLC44A1 TYROBP
Column: Table_1.xlsx-20_CRAPome_Membrane_bound-Mapped_Gene_Symbol
Caption: Click here for additional data file

Paper: PMC10729450
